Source: Rummagene, which extracts columns of genes from supplementary tables. Genes are given as human symbols even where the study used another organism, and not in the table's order.

Genes (576): AARS2, AASDHPPT, AASS, ABCA13, ABCA9, ABCB1, ABHD5, ACSS3, ACTR10, ADAM10, ADAM7, ADAMTS18, ADAMTS6, ADGB, ADGRB3, ADGRL2, AFG2A, AFP, AGBL3, AGR3, AHCTF1, ALB, ALG6, ANK1, ANKIB1, ANKS1A, ANO4, AP3B1, AQR, ARHGAP10, ARHGAP12, ARHGAP15, ARID2, ARID5B, ARL10, ARL15, ARSK, ASAP1, ASB5, ASGR1, ASIC2, ATF6, ATF7IP2, ATOH7, ATP10A, ATP8A2, BET1, BICC1, BIRC6, BLTP3B, BLZF1, BMP5, BMPR1B, BRMS1L, BTAF1, BTBD10, C1orf185, C3, C3orf70, C6orf58, C6orf62, C8orf34, CA3, CACNA2D1, CAMSAP2, CAPN7, CARTPT, CAVIN4, CBR4, CCDC14, CCDC174, CCDC181, CCDC198, CCDC82, CCDC91, CCKBR, CCNA2, CCSER1, CCSER2, CCT8, CD2AP, CD302, CDADC1, CDC14A, CDK14, CDK8, CDKAL1, CEACAM18, CERS3, CETN3, CFAP96, CHD6, CHD9, CHL1, CLASP2, CLDN12, CLPSL1, CNIH1, CNTN6, CNTNAP2, COL23A1, COL3A1, COLGALT2, COMMD8, COX10, CPEB3, CPEB4, CRB1, CRLS1, CRYGS, CSMD1, CSTA, CTHRC1, CTNNA3, CTR9, CWF19L2, DAPP1, DCC, DCHS2, DCLRE1A, DCP1A, DCPH1, DENND5B, DHRS7, DKK2, DLAT, DLD, DLGAP3, DNAAF5, DNAH10, DNAH12, DNAJC19, DPM1, DPPA2, DPYD, DSCC1, DUSP12, EBF1, EFR3A, EGF, EGLN1, EIF2S1, EIF3A, EIF3H, EIF3M, ELMOD2, ELP4, EMSY, ENPP3, ENTREP2, EPB41L3, EPC2, EPS8, ERP44, EXOC6B, EYS, FABP4, FAM227B, FAM241A, FAT1, FAT3, FBXL3, FBXO33, FBXO34, FCER1A, FCHSD2, FCRL3, FEM1C, FER, FERMT1, FGFBP3, FH, FIGN, FLG, FLOT1, FMO2, FNIP2, FREM2, FRRS1, FSIP1, G2E3, GABRA6, GABRG3, GALNT1, GAPT, GCG, GIMAP7, GIPR, GLI3, GLO1, GLYATL2, GMDS, GNB2, GOLPH3L, GPAM, GPATCH2, GPC1, GPC6, GPR37L1, GRAMD2A, GRB14, GRID1, GRID2, GSDMC, GSTA4, GTF3C3, GUCY1B1, GULP1, HACE1, HARS1, HBP1, HCFC2, HDGFL3, HECA, HEXB, HEXD, HMCN1, HMSD, HMX3, HRNR, HS6ST3, HSPA13, HSPE1, HTN3, HYCC2, IGF2BP3, IGFBP4, IL2, IL20RA, IL23R, INO80D, INTU, IQCF3, IQUB, IRAK1BP1, ITFG1, ITGA10, ITGA4, ITGB6, ITLN1, JAKMIP2, JMJD1C, KBTBD8, KCNN2, KIAA0586, KIF21A, KLB, KLHL28, KLHL29, KLHL30, KLHL31, KLRC4, KLRK1, KRT26, KRTAP19-6, KRTAP4-4, LEKR1, LGR4, LIN9, LINGO1, LMNB1, LPA, LRBA, LRP6, LRRC1, LRRC3B, LRRK2, LSAMP, LYPD5, LYST, MACIR, MAN1A1, MAP2K4, MAP3K1, MAP4K3, MARCHF1, MATCAP2, MB21D2, MBTD1, MCPH1, MED13L, MEP1A, MEP1B, MERTK, METTL4, METTL8, MEX3B, MIB1, MINDY3, MIPOL1, MMP13, MMP7, MNAT1, MORC1, MORN2, MRPL44, MRPS9, MRS2, MSTN, MTMR7, MTMR9, MYEF2, MYH15, MYH8, MYO3A, MYT1L, NALF1, NAV3, NCOA2, NDUFAF4, NEGR1, NEK1, NEMP2, NEUROD6, NKIRAS1, NLK, NLN, NLRC4, NPHP3, NSMCE2, NUB1, NUDCD2, NUP133, OCA2, OOSP2, OPCML, OPN5, OR10A6, OR13A1, OR1D2, OR2B2, OR2L13, OR2W1, OR51S1, OR51V1, OR52R1, OR6C2, OR6C3, OR6C65, OR6K2, OR6K3, OR6N1, OR8H3, OR9Q1, OSTN, OTUD6B, P2RX3, PARD3, PASK, PBK, PBX1, PCMTD1, PCNX1, PDE3A, PDGFC, PDSS2, PEX3, PGM2L1, PHF3, PHRF1, PIK3C2G, PIK3CB, PIK3R1, PIP4K2A, PLA2G4A, PLCL1, PLCZ1, PLEK2, PMCH, POLI, PPEF2, PPFIA2, PPIG, PPIP5K2, PPP2CA, PRKAG2, PRPS1L1, PRR16, PRRC2A, PRRC2C, PRTG, PSMD1, PSTPIP1, PTAR1, PTGER4, PTGS2, PTH, PTPRG, PTPRQ, PTPRZ1, PUM2, PXDN, R3HDM1, R3HDM2, RAB18, RAB30, RAB37, RAB3GAP2, RAB5A, RALGAPB, RALGPS2, RASA3, RBM15, RBM20, RBM25, RBPJL, RC3H1, RDH14, REC114, RELCH, RIMOC1, RMDN2, RNF103, RNF11, RNF146, RNF19A, RNF2, RNF213, RNGTT, ROBO2, RORA, RPA3, RSBN1, RSRC1, RYBP, SARAF, SATB2, SAXO6, SBF2, SCAF11, SCAF8, SCAND3, SCAPER, SCN10A, SCN9A, SEC22B, SEC24D, SELENOT, SELL, SEMA3A, SEMA3C, SEPTIN14, SERINC5, SERPINI2, SFPQ, SH3GLB1, SH3TC1, SHANK3, SHOC1, SHOC2, SHROOM3, SIPA1L1, SLAIN1, SLC10A7, SLC16A12, SLC17A6, SLC22A9, SLC24A5, SLC2A13, SLC30A6, SLC35D1, SLC41A2, SLC4A1AP, SLC4A7, SLC6A18, SLC71A2, SLC7A11, SLCO1A2, SLIT2, SMARCA5, SMR3B, SNCAIP, SNRNP48, SNTG2, SNX13, SOAT1, SPACDR, SPATA16, SPATA6, SPEN, SPRED1, SPRYD4, SQLE, SRRM4, SRSF8, SSBP2, ST18, ST6GALNAC5, ST8SIA4, STK3, STRADB, STRAP, SYT10, TANC2, TAOK1, TASOR, TBC1D32, TBK1, TBL1XR1, THSD7A, TLCD4, TM4SF4, TM9SF2, TM9SF3, TM9SF4, TMEFF2, TMEM170B, TMEM212, TMEM232, TMEM267, TMEM39A, TMEM50A, TMEM68, TMPRSS11F, TMTC1, TMTC2, TNRC6A, TOMM70, TOP1MT, TRAPPC3L, TRAPPC8, TRIM27, TRIM40, TRMT13, TRPC1, TSBP1, TTC32, TTLL7, U2SURP, UBASH3B, UBE2J1, UBL3, UBLCP1, UBR3, UFM1, UQCC6, UQCRFS1, URGCP, USE1, USP10, USP35, UTRN, VPS45, VPS52, VRK1, VWA3B, WAPL, WBP4, WDR43, WWC2, WWOX, XPO1, YJU2B, ZBTB38, ZBTB45, ZBTB48, ZC2HC1B, ZC3H12C, ZC3H13, ZCWPW2, ZFAND3, ZGRF1, ZIC5, ZNF277, ZNF317, ZNF326, ZNF43, ZNF569, ZNF608, ZNF624, ZNF684, ZNF800, ZNRF2, ZRANB3, ZSCAN5B, ZSWIM6
Column: 13148_2020_972_MOESM1_ESM.csv--UCSC_RefGene_Name
Caption: One of the main objectives of Iurato et al. [9], and Shimada-Sugimoto et al. [**1**]  Additional file 1. Epigenome-wide association study CpGs associated with Panic Disorder adjusted for age, sex, and cell-type proportions

Paper: PMC7672933
